Paper: PMC7333893
Gene lists read by software from the paper's tables and supplementary files (Rummagene). Names were converted to human gene symbols, whatever the organism studied; row order is not kept.

Column: rsob200050supp4.xlsx-NTF_vs_NTF_TPL-Unnamed_1
Caption: Table S3
Genes (206): ACER2 ACTA1 ADAT1 ADGRF3 AHCYL1 ANKRD37 ARC ARG2 ARHGAP26 ARID4A ARL6IP1 ASNS ATF2 ATG2A ATP1B1 BAMBI BZW2 CBX4 CCDC200 CCDC62 CDK11A CEMIP2 CHCHD7 CKS2 CLDN15 CLU CPEB4 CRY2 CSRNP1 CSRNP2 CTH CTSV CYB5D2 CYTH2 DCTN4 DCXR DDIT3 DEPP1 DLL4 DNAJB4 DOCK4 DOK7 DUSP10 DUSP5 EAF1 EEIG1 EGR3 EPHA2 EPHA4 EPHB2 EPHX1 ERN1 ERO1B EXOC8 FAM107B FAM120AOS FAM43A FBXO10 FGF18 FGF9 FGFR3 FZD7 GABARAPL2 GADD45B GNAS GPR137 GRN HAP1 HAPLN3 HAPSTR1 HBEGF HES6 HEXIM1 HIF1AN HMGCL HSPA2 ID2 IER5 ING1 INTS6L IP6K2 IRS2 ITPKA JPT1 KIF9 KITLG KLHL25 LGMN LRAT LRATD1 MAFA MAP2K3 MAP7D2 MARCHF3 MARCKSL1 MFGE8 MTHFD2 MYSM1 NEDD4L NEU3 NR3C2 NR4A3 OGT OS9 OSGIN1 PBX1 PHACTR4 PHLDA2 PIK3R3 PIM2 PLAGL1 PMAIP1 POLH PPP1R13B PSPN RAB22A RALY RBBP6 RBM15 RBM48 RELT RIOK3 RND1 ROBO1 RSRP1 SACK1D SAFB2 SDC4 SDCBP SDE2 SDF2 SDHB SELENBP1 SEMA6A SENP5 SERINC3 SERTAD1 SHISA2 SIDT2 SKI SLC1A5 SLC9A1 SLIT2 SMARCA2 SMTN SNAI1 SNIP1 SOCS1 SORBS1 SPRING1 SPSB1 SPTAN1 SQSTM1 STK17B TAX1BP3 TBC1D10A TBX3 TEAD1 TERF2IP TLE4 TNFRSF10D TNFSF9 TNKS TOB1 TRAPPC2B TRIM36 TUG1 UBB UBE2D1 ULBP2 UNC5B VAMP2 VASN VWA5A WBP2 WDR26 WSB1 ZBED6 ZMIZ1 ZNF10 ZNF12 ZNF14 ZNF189 ZNF211 ZNF234 ZNF304 ZNF350 ZNF408 ZNF419 ZNF461 ZNF490 ZNF493 ZNF547 ZNF548 ZNF550 ZNF586 ZNF597 ZNF669 ZNF703 ZNF761 ZNF776 ZNF789 ZNF791 ZNF92 ZSCAN30 ZSWIM3

Column: rsob200050supp4.xlsx-TF_vs_TF_TPL-Unnamed_1
Caption: Table S3
Genes (207): ACER2 ACTA1 ADAT1 ADGRF3 AHCYL1 ANKRD37 ARC ARG2 ARHGAP26 ARID4A ARL6IP1 ASNS ATF2 ATG2A ATP1B1 BAMBI BZW2 CBX4 CCDC200 CCDC62 CDK11A CEMIP2 CHCHD7 CKS2 CLDN15 CLU CPEB4 CRY2 CSRNP1 CTH CTSV CYB5D2 CYTH2 DCT DCXR DDIT3 DEPP1 DLL4 DNAJB4 DOCK4 DOK7 DUSP10 DUSP5 EAF1 EEIG1 EGR3 EGR4 EMP1 EPHA2 EPHA4 EPHB2 EPHX1 ERN1 ERO1B EXOC8 FAM107B FAM120AOS FAM43A FBXO10 FGF18 FGF9 FGFR1 FGFR3 FZD7 GABARAPL2 GADD45B GNAS GRN GSTA4 HAP1 HAPLN3 HAPSTR1 HBEGF HES6 HEXIM1 HIF1AN HMGCL HSPA2 ID2 IER5 IP6K2 IRF1 IRS2 JPT1 KIF9 KITLG KLHL25 LGMN LRAT LRATD1 MAFA MAP2K3 METRNL MFGE8 MOSPD1 MTHFD2 MYSM1 NEDD9 NEU3 NR3C2 NR4A3 NRARP OGT OS9 OSGIN1 PBX1 PHACTR4 PHLDA2 PIK3R3 PIM2 PLAGL1 PMAIP1 POLH PPM1L PPP1R13B RALY RASEF RBBP6 RBM15 RBM48 RELT RIOK3 RND1 ROBO1 RPS29 RSRP1 SACK1D SDC4 SDCBP SDE2 SDF2 SDHB SENP5 SERINC3 SERTAD1 SHISA2 SIDT2 SKI SLC1A5 SLC9A1 SLIT2 SMTN SNAI1 SNIP1 SOCS1 SORBS1 SOX9 SPRING1 SPSB1 SPTAN1 SQSTM1 STK17B TAX1BP3 TBC1D10A TBX3 TEAD1 TERF2IP TLE4 TNFRSF10D TNFSF9 TNKS TOB1 TRAPPC2B TRIM36 TUG1 UBB UBE2D1 ULBP2 UNC5B VAMP2 VASN WBP2 WDR26 WSB1 ZBED6 ZKSCAN8 ZMIZ1 ZNF10 ZNF12 ZNF124 ZNF14 ZNF189 ZNF211 ZNF225 ZNF234 ZNF304 ZNF350 ZNF408 ZNF419 ZNF461 ZNF490 ZNF493 ZNF547 ZNF548 ZNF550 ZNF586 ZNF597 ZNF654 ZNF669 ZNF703 ZNF761 ZNF776 ZNF789 ZNF79 ZNF92 ZSCAN30 ZSWIM3

Column: rsob200050supp3.xlsx-ChIP_NTF_UP-Gene_name
Caption: Table S2
Genes (1552): AAGAB AAMDC AAR2 ABCB7 ABHD16A ABHD17B ABHD3 ABHD5 ABI1 ABITRAM ABL1 ABL2 ABRAXAS2 ABT1 ABTB2 ACAA1 ACAP2 ACBD3 ACER2 ACIN1 ACO2 ACOT8 ACP2 ACSF2 ACTA1 ACTR10 ACTR1A ADAMTSL4 ADAR ADD1 AEBP2 AFF4 AFTPH AGBL5 AGPAT1 AHCYL1 AIMP1 AK9 AKAP17A AKAP3 AKAP8L AKIRIN1 ALAS1 ALDOC ALG11 AMBRA1 ANAPC11 ANAPC7 ANKFY1 ANKHD1-EIF4EBP3 ANKRD11 ANKRD17 ANKRD26 ANKRD37 ANKS3 AP1B1 AP1G1 AP2A2 AP2B1 AP2M1 AP5M1 AP5Z1 APBA3 APC API5 APIP APLP2 APPBP2 APTX ARAP1 ARAP2 ARC ARCN1 ARF1 ARF3 ARFGAP1 ARFRP1 ARG2 ARHGAP17 ARHGAP19 ARHGAP21 ARHGAP26 ARHGAP33 ARHGEF7 ARID1A ARID4A ARID4B ARIH1 ARK2N ARL15 ARL6 ARL6IP1 ARL8B ARMC1 ARMC8 ARMC9 ARPC2 ARPC3 ASB3 ASB7 ASCC3 ASH1L ASNS ASPM ATAD2B ATF2 ATF3 ATF6B ATG13 ATMIN ATOSA ATP2A1 ATP2C1 ATP5F1C ATP5MG ATP5MJ ATP6AP1 ATP6AP2 ATP6V0E1 ATP6V1A ATP6V1B2 ATP6V1C1 ATP6V1D ATP6V1G1 ATP6V1H ATP9B AURKAIP1 AZIN2 B2M B3GNT4 BABAM1 BAG4 BAG5 BAIAP2 BAMBI BAP1 BBS1 BCAS3 BCL6 BCLAF1 BGLAP BIN3 BIRC2 BLOC1S2 BLTP3B BOLA3 BORA BPGM BRAF BRAP BRD1 BRD10 BRD4 BRD7 BRF2 BRPF1 BSDC1 BTG2 BTN2A1 BTRC BUD23 BUD31 BZW2 C11orf58 C11orf65 C11orf71 C12orf43 C12orf76 C16orf46 C19orf47 C1D C1orf52 C1orf56 C22orf23 C2CD3 C6orf89 C8orf44-SGK3 C8orf76 CABYR CACTIN CACUL1 CALM1 CALM2 CANT1 CARHSP1 CARS1 CASC3 CBFB CBX4 CBY1 CCAR1 CCDC121 CCDC174 CCDC186 CCDC200 CCDC25 CCDC28B CCDC30 CCDC47 CCDC62 CCNH CCNK CCNL2 CCNT2 CCNY CCZ1 CCZ1B CD151 CD302 CDC14A CDC23 CDC25C CDC27 CDC37L1 CDC40 CDC42 CDC42BPB CDCA3 CDCA5 CDH23 CDK11A CDK16 CDK19 CDK7 CDKAL1 CDKL3 CDKN1A CEMIP2 CENPC CENPE CENPK CENPL CEP20 CEP350 CEP44 CEP68 CEP70 CEP89 CERT1 CFAP119 CFAP70 CGRRF1 CHCHD3 CHD8 CHD9 CHIC2 CHM CHMP2B CHMP4B CHMP5 CHMP6 CHORDC1 CHPF2 CIAO1 CIC CITED2 CLASP1 CLDN15 CLEC16A CLIC4 CLK4 CLPTM1 CLPTM1L CLU CMTM6 CNEP1R1 CNIH1 CNNM4 CNOT1 CNOT3 CNOT4 CNOT6 CNTRL COA3 COG1 COG3 COG6 COMMD9 COPB1 COPB2 COPE COPG1 COPS2 COPS4 COPZ1 COQ10B COQ6 COX7A2L COX8A COXFA4 CPEB4 CPSF7 CRABP2 CRACR2B CRAMP1 CREBBP CREBRF CRELD2 CRK CRKL CRLS1 CRNKL1 CRY2 CRYBA1 CRYZL1 CSDE1 CSNK1A1 CSNK1G1 CSNK2A1 CSNK2A2 CSNK2B CSRNP1 CSRNP2 CSTPP1 CTDSP2 CTDSPL2 CTH CTNNB1 CTNND1 CTNS CTSV CTTNBP2NL CUL2 CUL3 CWC22 CWC25 CWC27 CWF19L1 CWF19L2 CYB5D2 CYLD CYTH2 DAAM1 DAD1 DALRD3 DAPK3 DAPP1 DBF4B DBT DCAF5 DCTN1 DCTN2 DCTN3 DCTN4 DDA1 DDIT3 DDX47 DDX52 DDX56 DEDD DEDD2 DENND2C DENR DEPP1 DERL2 DHFR2 DHX38 DHX57 DHX8 DIABLO DIDO1 DIP2B DLD DLG2 DNAJB11 DNAJB5 DNAJC2 DNAJC27 DNAJC5 DNAJC8 DNAL1 DNAL4 DNTTIP1 DOHH DOK7 DOP1A DPF2 DPP8 DRC9 DROSHA DSE DUSP10 DYNC1H1 DYNC1LI2 DYNC2I1 DYNC2LI1 DYNLL1 DYNLL2 DYNLT1 DYRK1A E2F4 E4F1 EAF1 EAPP EDC3 EDEM3 EDF1 EDN2 EDRF1 EEF1AKMT2 EEIG1 EID1 EID2 EID2B EIF2AK3 EIF2B2 EIF2D EIF3F EIF3H EIF4A3 EIF4EBP2 EIF4G2 ELOVL4 EMSY ENDOV ENSA ENTPD4 ENTPD7 EOLA1 EOLA2 EP400 EPAS1 EPC1 EPHA4 EPHB2 EPHX1 EPPK1 EPS15L1 ERAL1 ERCC6L ERG28 ERH ERN1 ERO1B ERVK3-1 ESS2 ETF1 ETFA EYA3 EZR FAF2 FAM114A2 FAM120AOS FAM120B FAM156A FAM161A FAM204A FAM222A FAM222B FAM43A FANCD2 FASTKD5 FBRS FBXL20 FBXO11 FBXO21 FBXO28 FBXO3 FBXO32 FBXO38 FBXW11 FBXW7 FCF1 FERRY3 FGF18 FGF9 FHIP1B FIP1L1 FKBP8 FLRT3 FNBP1 FOSB FOXJ3 FPGT FRA10AC1 FREY1 FRS2 FRS3 FRYL FTO FTSJ3 FXR1 FZR1 GABARAPL2 GADD45B GADD45G GAK GAPVD1 GATC GBA2 GBF1 GCC1 GCC2 GCH1 GEMIN2 GET1 GET3 GFER GFM1 GFOD2 GGCX GHITM GLMP GLRX GLT8D1 GLYR1 GMPPB GNAI3 GNAS GNB1 GNG10 GOLGA2 GOLGB1 GOLM2 GOLPH3 GOLPH3L GON4L GOSR1 GPALPP1 GPANK1 GPATCH1 GPATCH11 GPATCH2 GPATCH2L GPATCH8 GPBAR1 GPBP1 GPKOW GPR107 GPR137 GPS1 GPSM2 GRN GSK3A GSK3B GSN GTF2B GTF2E2 GTF2F1 GTF2F2 GTF3C1 GTF3C3 GTPBP2 GUK1 H2AC19 HADHA HADHB HAP1 HAPLN3 HAPSTR1 HAT1 HAX1 HBEGF HBS1L HCFC2 HDX HEATR5A HELZ2 HES6 HEXIM1 HIF1AN HIGD2B HIKESHI HMBOX1 HMGCL HMGCR HNRNPA1L2 HNRNPH2 HNRNPM HSBP1 HSPA14 HSPA1A HSPA1B HSPA2 HSPA5 HSPBP1 HTT HYCC2 ID2 IDI1 IER3IP1 IER5 IFRD1 IFT122 IFT27 IFT43 IFT52 IFT54 IGBP1 IKZF5 IMMP1L ING1 ING4 INIP INO80D INPP5B INTS14 INTU IP6K2 IPO13 IQUB IRF1 IRGQ ISCU IST1 ISY1-RAB43 ITFG1 ITPKA ITSN2 JMJD1C KANSL1 KAT6A KATNA1 KBTBD4 KCTD10 KDM2A KDM4A KDM4D KDM5B KDM5C KDM6A KGD4 KIAA0232 KIAA0319 KIAA0319L KIAA1191 KIAA2013 KIDINS220 KIF3B KIF5B KIF9 KLF2 KLF4 KLHDC10 KLHDC3 KLHL25 KLHL28 KLHL9 KMT2C KMT2E KMT5A KNL1 KPNA6 KPTN KRIT1 KRR1 L3MBTL2 LAMP1 LAMTOR3 LAPTM4A LARP7 LARS2 LAS1L LDB3 LEAP2 LEMD3 LEO1 LGALS8 LGMN LIN37 LIN52 LINS1 LMAN2 LMAN2L LMNA LMO7 LONP2 LRAT LRATD1 LRCH3 LRIG2 LRPAP1 LRRC23 LRRC40 LRRC41 LRRC73 LRRN4CL LRWD1 LSG1 LSM5 LSR LTN1 LYSMD1 LYSMD3 MAD2L1BP MAFA MAFB MAFF MAGOH MAN2B1 MAP2K4 MAP3K13 MAP3K4 MAP3K7 MAP7D2 MAPKAPK5 MARCHF3 MARCHF5 MARCKSL1 MARK2 MARK3 MAU2 MBD5 MBIP MBNL1 MCCC1 MCTP1 MDH1B MECP2 MED1 MED13 MED15 MED23 MED27 MED28 MED30 MED31 MED4 MED6 MED9 MEGF8 MEIS1 METAP2 METRNL METTL15 MFAP1 MFGE8 MFN1 MIA3 MICOS10 MIF4GD MIGA2 MINPP1 MIS18A MKLN1 MKRN1 MKRN2OS MLH1 MMACHC MMADHC MMUT MNAT1 MOB4 MOK MON1B MON2 MOSMO MPHOSPH10 MPHOSPH8 MR1 MRFAP1L1 MRPL18 MRPL20 MRPL22 MRPL28 MRPL32 MRPL37 MRPL38 MRPL40 MRPL45 MRPL49 MRPL50 MRPS10 MRPS18A MRPS18C MRPS22 MRPS24 MRPS31 MRPS7 MSMO1 MTBP MTERF4 MTMR14 MTMR3 MTMR4 MTMR6 MTX2 MUL1 MVD MYLIP MYORG MYSM1 N4BP1 N4BP2L2 NAA20 NAA40 NABP2 NAPA NARF NAXD NBAS NBDY NBEAL1 NBR1 NCBP2 NCBP3 NCOA4 NCOR1 NCSTN NDRG1 NDUFA10 NDUFA12 NDUFA13 NDUFA2 NDUFA5 NDUFAF7 NDUFB3 NDUFB5 NDUFB8 NDUFS4 NDUFS7 NEDD4L NEK2 NELFA NEMF NFKB2 NFKBIB NFS1 NGDN NIPBL NKAP NKIRAS2 NME7 NOC2L NPLOC4 NR3C2 NR4A1 NR4A3 NRBF2 NRBP1 NSFL1C NT5C3A NTAN1 NUF2 NUFIP2 NUMB NUP58 NVL NXF1 OAT OAZ2 OAZ3 OBI1 OCIAD1 OCRL ODF2L OGFOD1 OGFOD2 OGT OPA1 OPN1SW ORC4 OS9 OSBP OSBPL2 OSGIN1 OSTC OTUD3 OTUD5 OXNAD1 PACSIN2 PAIP2 PAK4 PAPOLG PARL PASK PBX1 PCSK5 PCSK7 PDCD6IP PDPK1 PDRG1 PDZD11 PEF1 PET100 PEX11B PEX13 PEX14 PEX16 PEX19 PFDN1 PFDN5 PFKFB3 PGAM2 PGBD4 PGM3 PHACTR4 PHAX PHF20L1 PHF5A PHF6 PHGDH PHTF1 PIAS1 PIBF1 PIGC PIGQ PIGS PIK3C3 PIK3R3 PIN1 PIP5K1A PITPNA PLAA PLAGL1 PLEKHA6 PLEKHF2 PLEKHG2 PLEKHM1 PLEKHM2 PLEKHO2 PLK1 PLPBP PLPPR2 PLPPR3 PMPCB PNKD PNPLA2 POLL POLR1F POLR2C POLR2J POLR2J2 POLR2J3 POLR2K POLR3F POMZP3 PPCS PPIG PPIL4 PPIP5K1 PPM1B PPME1 PPP1R12A PPP1R12B PPP1R15A PPP1R15B PPP1R2 PPP2CA PPP2CB PPP2R5D PPP2R5E PPP4R3B PPP6C PPP6R1 PPP6R2 PPP6R3 PRDM1 PREPL PRH1 PRKAR1A PRKRIP1 PRP4K PRPF18 PRPSAP2 PRRC1 PRRC2A PRRG2 PRUNE1 PSAP PSEN1 PSENEN PSKH1 PSMA1 PSMA6 PSMA7 PSMB1 PSMB6 PSMB7 PSMC1 PSMC2 PSMC5 PSMC6 PSMD1 PSMD11 PSMD12 PSMD13 PSMD14 PSMD2 PSMD3 PSMD4 PSMD5 PSMD6 PSMF1 PSMG2 PSPN PTCD3 PTK2 PTK2B PTPMT1 PTPN6 PTRH2 PURB PUS10 PYCARD RAB18 RAB1A RAB22A RAB28 RAB3GAP1 RAB4B RAB5A RAB5B RAB5C RAB7A RAB8A RABGEF1 RAC1 RAE1 RAF1 RALGAPB RAMAC RANBP10 RAP2C RARS2 RASD1 RB1CC1 RBAK RBM15 RBM17 RBM22 RBM33 RBM41 RBM42 RBM4B RBM5 RBMX2 RC3H2 RECQL5 RER1 REST RFXANK RHBDD2 RHOA RHOB RHOV RIC8B RIGI RIMOC1 RINT1 RIOK3 RLF RLIM RMDN2 RND1 RNF10 RNF111 RNF121 RNF181 RNF19B RNF20 RNF216 RNF4 ROBO1 ROCK1 ROMO1 RP9 RPN1 RPP14 RPP30 RPS19BP1 RPS29 RPS6KB1 RRP8 RSBN1 RSPH9 RSPRY1 RSRP1 RTCB RTF2 RUBCN RUSF1 RWDD1 S100A9 SACM1L SAFB SAFB2 SAMD4B SAP130 SAP18 SAP25 SAR1A SAR1B SARNP SART1 SART3 SASS6 SBF1 SCAI SCAND3 SCFD1 SCNM1 SCP2 SCRN3 SCYL2 SDC4 SDCBP SDE2 SDF2 SDHB SEC16A SEC22B SEC23B SEC24A SEC24B SEC24C SEC31A SEC61A1 SEC61B SEL1L SELENBP1 SELENOH SELENOK SELENOM SEM1 SEMA6A SENP2 SENP5 SERINC3 SERINC4 SERPINE1 SERPINI1 SERTAD1 SESN2 SETX SF3A1 SF3B1 SFT2D1 SGO1 SGO2 SH3BP5L SH3GL1 SHCBP1 SHISA2 SHOC2 SHPK SIDT2 SKP1 SLC10A7 SLC12A6 SLC1A5 SLC25A17 SLC25A25 SLC25A44 SLC25A46 SLC25A53 SLC30A5 SLC30A9 SLC31A1 SLC31A2 SLC35B1 SLC35E1 SLC35F5 SLC9B1 SLIT2 SLMAP SLU7 SLX4 SMARCA2 SMARCC2 SMARCD2 SMCR8 SMIM26 SMNDC1 SMPD1 SMTN SMU1 SNAI1 SNIP1 SNRNP27 SNRPB2 SNU13 SNX1 SNX11 SNX12 SNX17 SNX22 SNX27 SNX31 SNX4 SOCS1 SOCS3 SOX9 SP6 SPACA9 SPAG1 SPAG4 SPATA2 SPATA33 SPATA4 SPC25 SPRING1 SPRTN SPSB1 SPTAN1 SRA1 SRD5A1 SREBF2 SREK1 SREK1IP1 SRP19 SRP68 SRP72 SRP9 SRSF10 SRSF9 SS18L1 SSR1 SSR2 ST20-MTHFS STAM2 STAMBP STIL STK16 STK36 STK40 STPG4 STRIP1 STRN3 STX12 STX5 STX8 STXBP2 SUCO SUDS3 SUGP1 SUMO1 SUPT20H SUPT4H1 SUPT7L SUPV3L1 SURF1 SURF2 SURF4 SYAP1 SYF2 SYNJ1 SYNRG SZRD1 SZT2 TADA2B TAF11 TAF13 TAF5 TAF6 TAF7 TAOK2 TAPBPL TAX1BP3 TBC1D10A TBC1D20 TBC1D22B TBC1D23 TBCC TBCK TBP TBPL1 TCTN1 TCTN2 TCTN3 TEFM TENT2 TENT5C TEPSIN TERF1 TERF2 TERF2IP TES TESK2 TF TFG TFPT TIA1 TIGAR TIGD3 TIMM10B TIMM23 TIMM23B TIMM29 TIPRL TJAP1 TLE4 TLL2 TLN1 TM2D1 TM9SF1 TM9SF3 TMA7 TMED4 TMED7 TMED7-TICAM2 TMED9 TMEM11 TMEM115 TMEM120A TMEM126B TMEM135 TMEM161B TMEM167A TMEM208 TMEM214 TMEM222 TMEM223 TMEM254 TMEM259 TMEM260 TMEM41B TMEM50A TMEM59 TMEM67 TMF1 TMX3 TNFAIP3 TNFSF9 TNKS TNPO3 TNRC6A TOM1L2 TOMM40L TOP2B TOR1A TOR1AIP1 TOR1B TOX4 TPGS1 TPM4 TPRKB TRAFD1 TRAK2 TRAPPC11 TRAPPC2B TRAPPC5 TRIAP1 TRIM24 TRIM36 TRIM38 TRIM4 TRIP11 TRIP12 TRIR TRMT1L TRNAU1AP TRPC4AP TSC22D4 TSLIG2 TSLIG3C TSN TSR2 TSR3 TTC14 TTLL5 TUBD1 TUBG1 TUFM TUG1 TUT7 TWF1 TXNDC16 TXNDC9 TXNL1 TYW1 TYW5 UBA1 UBA5 UBAP1 UBAP2 UBB UBE2C UBE2D1 UBE2H UBE2I UBE2L3 UBE2S UBE2W UBE3A UBE4B UBN2 UBP1 UBQLN1 UBR1 UBR2 UBXN2B UBXN4 UBXN6 UBXN7 UFD1 UHMK1 UIMC1 ULBP2 ULK4 UNC119B UNC50 UNC5B UQCRC2 UQCRFS1 URM1 USF1 USF3 USP15 USP34 USP4 USP47 USP7 USP8 USP9X VAMP1 VAMP2 VAMP3 VAPB VASN VASP VBP1 VCPIP1 VGLL4 VIPAS39 VIRMA VMA12 VPS11 VPS13B VPS39 VPS4B VPS53 VPS8 VRK3 VTA1 VTI1A VWA5A WAPL WASHC5 WBP1 WDFY1 WDR20 WDR24 WDR26 WDR47 WDR48 WDR53 WDR7 WDR70 WDR73 WIPF2 WSB1 WTAP WWP2 XAB2 XPO7 XPR1 XRN1 XRRA1 YIF1A YIPF4 YIPF5 YIPF6 YME1L1 YOD1 YTHDC1 YTHDF1 YTHDF3 YWHAB YY1AP1 ZBTB17 ZBTB26 ZBTB39 ZBTB40 ZBTB43 ZC3H11A ZC3H13 ZC3H3 ZC3H7A ZCCHC10 ZCCHC4 ZCCHC8 ZCRB1 ZDHHC16 ZDHHC17 ZFAND3 ZFAND6 ZFC3H1 ZFR ZFYVE16 ZKSCAN4 ZKSCAN8 ZMAT2 ZMIZ1 ZMPSTE24 ZMYM4 ZMYM6 ZNF10 ZNF12 ZNF134 ZNF136 ZNF14 ZNF16 ZNF17 ZNF224 ZNF226 ZNF24 ZNF26 ZNF260 ZNF268 ZNF277 ZNF281 ZNF304 ZNF318 ZNF322 ZNF324 ZNF329 ZNF394 ZNF408 ZNF410 ZNF416 ZNF419 ZNF420 ZNF429 ZNF451 ZNF461 ZNF484 ZNF490 ZNF493 ZNF512 ZNF518A ZNF547 ZNF548 ZNF586 ZNF597 ZNF611 ZNF622 ZNF638 ZNF655 ZNF669 ZNF684 ZNF687 ZNF699 ZNF703 ZNF776 ZNF782 ZNF79 ZNF791 ZNF808 ZNF841 ZNF875 ZNHIT3 ZPR1 ZSCAN20 ZSCAN30 ZSCAN32 ZSCAN9 ZSWIM1 ZSWIM3 ZSWIM8 ZUP1 ZZEF1

Column: rsob200050supp3.xlsx-ChIP_TF_UP-Gene_name
Caption: Table S2
Genes (2119): AAGAB AAMDC AAMP AAR2 ABCB7 ABCF2 ABHD13 ABHD17A ABHD17B ABHD18 ABHD2 ABHD3 ABHD5 ABI1 ABL1 ABL2 ABRAXAS2 ABTB2 ACAD11 ACAD8 ACAD9 ACAP2 ACER2 ACIN1 ACO1 ACO2 ACOT8 ACP1 ACSL3 ACTBL2 ACTR2 ACTR3 ACTR6 ACYP2 ADAMTSL4 ADAR ADAT1 ADGRF3 ADGRG6 ADPGK ADRB2 ADRM1 AEBP2 AFF1 AGBL5 AGPAT1 AHCYL1 AHSA1 AIFM1 AIMP1 AIRIM AKAP10 AKAP17A AKAP3 AKAP8L AKIRIN1 ALAS1 ALG11 ALG2 ALG3 AMD1 AMFR AMMECR1L ANAPC1 ANAPC10 ANAPC7 ANKHD1 ANKHD1-EIF4EBP3 ANKLE2 ANKRA2 ANKRD11 ANKRD17 ANKRD49 ANKS1A AP1B1 AP1G1 AP1M2 AP2A1 AP2B1 AP2M1 AP3D1 AP3M1 AP3S1 AP4S1 AP5Z1 APBA3 API5 APIP APOL2 APOO APPBP2 APTX ARAP1 ARAP2 ARC ARCN1 ARF1 ARF3 ARF4 ARFGAP1 ARFGEF2 ARFRP1 ARG2 ARGLU1 ARHGAP17 ARHGAP26 ARHGEF18 ARID4A ARID4B ARIH2 ARK2N ARL1 ARL15 ARL16 ARL8B ARMC1 ARMC8 ARMC9 ARPC2 ARPC3 ARPC4 ARRDC4 ARV1 ASB3 ASB6 ASDURF ASH1L ASNS ATF2 ATF3 ATF6 ATF7IP2 ATG101 ATG13 ATG2A ATG4D ATMIN ATOSA ATP1B1 ATP1B3 ATP5F1B ATP5F1C ATP5MC3 ATP5MF ATP5MG ATP5MJ ATP5MK ATP5PB ATP6AP1 ATP6AP2 ATP6V0A1 ATP6V0A2 ATP6V0E1 ATP6V1A ATP6V1B2 ATP6V1E1 ATP6V1F ATP6V1G1 ATP6V1H ATP9B ATR ATRX AUP1 AURKAIP1 AVL9 AZIN1 AZIN2 B2M BABAM1 BABAM2 BAIAP2 BAK1 BAMBI BAP1 BAZ2A BCAR3 BCCIP BCL2L11 BCLAF1 BCR BCS1L BDP1 BICRA BIK BIN3 BIRC2 BIVM BLCAP BLM BLOC1S2 BLOC1S4 BLOC1S5 BLTP3B BNIP2 BOD1 BOLA3 BPGM BPNT1 BRAF BRD1 BRD2 BRD4 BRD7 BRD9 BROX BRPF1 BTBD7 BTBD9 BTD BTF3L4 BTN2A1 BTRC BUD23 BYSL BZW2 C11orf58 C12orf43 C12orf60 C15orf40 C16orf46 C1QBP C1orf50 C1orf52 C1orf56 C22orf23 C2CD3 C5orf22 C6orf52 C6orf89 C8orf33 C8orf44-SGK3 C8orf76 C9orf72 C9orf78 CACTIN CACUL1 CALM1 CALM2 CALU CANT1 CAPN7 CAPZA1 CAPZA2 CARD6 CARHSP1 CARS1 CASC3 CASP8AP2 CAST CBFB CBX4 CBY1 CCDC117 CCDC12 CCDC121 CCDC174 CCDC186 CCDC200 CCDC25 CCDC30 CCDC32 CCDC47 CCDC62 CCDC86 CCN1 CCN2 CCNB1 CCNB2 CCNC CCNH CCNK CCNL1 CCNT2 CCNY CCT3 CCT4 CCT5 CCT6B CCT7 CCT8 CCZ1B CD164 CD2BP2 CD59 CDC123 CDC23 CDC27 CDC34 CDC40 CDC42 CDC42BPB CDC42EP3 CDC50A CDC6 CDC73 CDH4 CDK11A CDK7 CDKL3 CELF1 CELF4 CEMIP2 CENPA CEP104 CEP20 CEP350 CEP43 CEP57 CEP76 CEP89 CERT1 CFAP20 CGGBP1 CHAMP1 CHCHD1 CHCHD3 CHCHD5 CHCHD7 CHD1 CHD8 CHERP CHIC2 CHKA CHM CHMP4B CHMP4C CHMP5 CHORDC1 CHPF2 CHURC1 CIAO1 CITED2 CKAP5 CKS2 CLCN3 CLEC16A CLINT1 CLP1 CLPTM1L CLTB CLTC CLU CMTM6 CNEP1R1 CNIH3 CNNM2 CNNM4 CNOT1 CNOT4 CNOT7 CNOT9 CNST COA3 COA4 COG1 COG2 COG3 COG4 COG8 COL12A1 COMMD2 COMMD5 COMMD9 COPB2 COPE COPS2 COPS4 COPS5 COPZ1 COQ10B COQ6 COQ9 COTL1 COX4I1 COX6A1 COX6B1 COX6C COX7A2L COX7B COX8A CPAP CPEB4 CPNE8 CPSF2 CRAMP1 CRBN CREBBP CRK CRKL CRLS1 CRNKL1 CRY2 CRYBA1 CRYZ CRYZL1 CSDE1 CSK CSNK1A1 CSNK1G1 CSNK2A1 CSNK2B CSRNP1 CSRNP2 CSTB CSTF1 CSTF2T CSTF3 CTDP1 CTH CTNNA1 CTNNB1 CTNND1 CTTN CTU1 CUL1 CUL2 CWC15 CWF19L1 CXorf38 CYB5D2 CYB5R4 CYFIP1 CYLD DAD1 DAP3 DAPK3 DAPP1 DBNL DBT DCAF12 DCAF16 DCAF5 DCAF7 DCAF8 DCT DCTN3 DCTN4 DCXR DDIT3 DDX10 DDX17 DDX18 DDX19A DDX23 DDX24 DDX31 DDX42 DDX47 DDX5 DDX52 DDX56 DDX6 DEDD2 DENND4A DENR DEPP1 DERL1 DERL2 DESI1 DGCR2 DHRS7B DHX15 DHX33 DHX35 DHX8 DIABLO DIAPH1 DIAPH3 DICER1 DIDO1 DKC1 DLL4 DLX1 DNAJA1 DNAJA2 DNAJA3 DNAJB11 DNAJB4 DNAJB6 DNAJC16 DNAJC19 DNAJC2 DNAJC21 DNAJC24 DNAJC30 DNAJC5 DNAJC7 DNAJC8 DNM1L DOCK4 DOHH DOP1A DOT1L DPF2 DPH3 DPM1 DPP8 DROSHA DSE DSTN DUS1L DUSP10 DUSP11 DUSP2 DUSP5 DYNC1H1 DYNC1LI2 DYNLL1 E2F4 EAF1 EBNA1BP2 ECHDC1 EDC3 EDEM3 EDRF1 EEF1E1 EFCAB14 EFNB1 EFNB2 EFTUD2 EGR1 EGR3 EGR4 EID1 EID2 EIF1AD EIF1AX EIF2AK3 EIF2B1 EIF2B2 EIF2B3 EIF2B5 EIF2D EIF2S1 EIF2S2 EIF2S3 EIF3A EIF3B EIF3CL EIF3E EIF3F EIF3G EIF3H EIF3J EIF3M EIF4E EIF4G2 EIF4G3 EIF5 EIF5B EIPR1 ELF1 ELL ELOB ELOC ELOVL4 ELOVL7 ELP2 EMC7 EMP1 EMSY ENTPD4 ENTPD7 EOLA1 EOLA2 EP300 EP400 EPAS1 EPC1 EPG5 EPHA2 EPHA4 EPHX1 EPM2AIP1 EPPK1 EPS15L1 ERAL1 ERCC4 ERCC8 ERG28 ERH ERN1 ERO1B ERVK3-1 ESCO1 ESF1 ESS2 ETF1 ETFA ETFRF1 EVI5 EXOC5 EXOC8 EXOG EXOSC3 EXOSC7 EXT2 EYA3 EZR FAF2 FAM107B FAM111A FAM114A2 FAM120AOS FAM120B FAM185A FAM204A FAM220A FAM222A FAM241A FAM43A FANCD2 FARP2 FBXO10 FBXO11 FBXO28 FBXO3 FBXW11 FBXW7 FCF1 FERRY3 FGF18 FGF9 FGFR1 FGFR3 FHIP1B FIP1L1 FKBP1A FLAD1 FNBP4 FNDC11 FNIP1 FOSB FOSL1 FOXJ3 FRS2 FRYL FSAF1 FXR1 FYTTD1 FZD7 FZR1 G3BP2 G6PD GABARAPL2 GADD45A GADD45B GADD45G GAPVD1 GAR1 GART GATAD2A GATAD2B GATC GATD3 GATM GBA2 GBF1 GBP1 GCH1 GDF9 GEMIN2 GET4 GFER GFM1 GFOD2 GGCX GGN GGPS1 GID4 GIGYF2 GLRX3 GLT8D1 GLUD1 GLYR1 GMFB GNAS GNB1 GNL2 GNL3L GOLGA3 GOLGA4 GOLM2 GOLPH3 GOLT1B GON4L GON7 GOSR1 GOSR2 GPAA1 GPATCH1 GPATCH2 GPATCH2L GPATCH8 GPBP1 GPHRA GPKOW GPR107 GPR108 GPS1 GRB2 GSK3A GSN GSPT1 GSTA4 GTF2A2 GTF2B GTF2E2 GTF2F2 GTF2H1 GTF3C1 GTF3C3 GTPBP1 GTPBP10 GTPBP2 GTPBP4 GUK1 H2AX H3C6 HADHA HADHB HAP1 HAPSTR1 HARBI1 HARS2 HASPIN HAT1 HAX1 HBEGF HBS1L HCCS HDAC2 HDAC3 HDGFL3 HDLBP HEATR5A HEATR5B HELZ2 HERPUD1 HES6 HGH1 HIGD2A HIKESHI HJURP HM13 HMBOX1 HMGCL HMGCR HMGCS1 HNRNPD HNRNPH3 HNRNPM HNRNPU HSF1 HSF2 HSPA14 HSPA1A HSPA1B HSPA2 HSPA4 HSPA5 HSPA9 HSPH1 HTD2 HTT HYCC1 IARS1 IBTK ICE1 ICE2 ID2 ID3 IDI1 IER5 IFIH1 IFRD1 IFT140 IFT38 IFT43 IFT54 IFT74 IGBP1 IGHMBP2 IKZF5 IL6ST ILF2 ILF3 IMMP1L IMPA1 ING1 ING4 INIP INKA2 INO80B INO80D INTS11 INTS12 INTS8 INTS9 IP6K1 IP6K2 IPO13 IPPK IQCB1 IQGAP1 IRAK4 IREB2 IRF1 IRF2 IRGQ IRS2 ISCU IST1 ITCH ITFG1 ITGB1BP1 ITPKC ITSN2 JPT1 KAT6A KATNA1 KBTBD3 KCMF1 KCNAB2 KCTD10 KCTD13 KCTD5 KDELR2 KDM2A KDM4A KDM5B KDM5C KDM6A KHSRP KIAA0232 KIAA1143 KIAA1191 KIAA1586 KIDINS220 KIF20B KIF21A KIF9 KIFBP KITLG KLF2 KLF4 KLHDC10 KLHDC4 KLHL11 KLHL25 KLHL28 KLHL29 KMT2A KMT2C KMT2E KPNA6 KRI1 KRR1 KTI12 L3MBTL2 LAMTOR3 LARP4 LARP4B LCMT1 LCP1 LEMD3 LGMN LIMK2 LIN37 LINS1 LIPG LMAN2 LMAN2L LMF1 LNP1 LOC102724594 LONP2 LONRF3 LPIN1 LRAT LRCH1 LRCH3 LRIG2 LRP6 LRRC41 LRRC59 LRWD1 LSG1 LSM1 LSM14A LSM5 LSM6 LSM7 LSR LSS LTN1 LTV1 LYSMD3 MAD2L1BP MAFA MAFB MAGT1 MAIP1 MALSU1 MAML1 MAN2B1 MAP2K3 MAP2K4 MAP3K7 MAP7 MAPKAPK2 MARCHF3 MARCHF5 MARCHF7 MARCKSL1 MARK3 MATR3 MAU2 MAX MBTPS2 MCCC1 MCPH1 MCTP1 MDH1 MDH1B MECP2 MED1 MED13 MED23 MED25 MED27 MED28 MED30 MED4 MED6 MED8 MED9 MESD METAP2 METRNL METTL13 METTL17 METTL2B METTL3 MFAP1 MFSD11 MIA3 MICOS10 MIEF1 MIGA1 MIMS1 MIS18A MKLN1 MLH1 MLLT1 MMADHC MMUT MNAT1 MOB1B MOB4 MON2 MORC4 MORN2 MOSPD1 MPHOSPH10 MPLKIP MRFAP1L1 MRM3 MRPL18 MRPL20 MRPL22 MRPL30 MRPL35 MRPL37 MRPL42 MRPL45 MRPL49 MRPL50 MRPS18A MRPS18B MRPS18C MRPS23 MRPS30 MRPS31 MRPS7 MRTFA MSH6 MSX2 MTBP MTCH2 MTERF4 MTFR2 MTHFD2 MTMR1 MTMR14 MTMR3 MTMR4 MTMR6 MTO1 MTOR MTPN MTRES1 MTREX MTRF1 MTRR MYD88 MYL12A MYL12B MYLIP MYNN MYSM1 N4BP1 N4BP2L2 NAA10 NAA15 NAA20 NAA35 NAA60 NACC1 NADSYN1 NAPA NAPB NAT10 NAT9 NATD1 NAXD NBAS NBDY NCAPG2 NCBP1 NCBP2 NCK1 NCOA4 NCOR1 NCSTN NDEL1 NDOR1 NDUFA11 NDUFA12 NDUFA8 NDUFAB1 NDUFAF7 NDUFB11 NDUFB3 NDUFB5 NDUFC1 NDUFS7 NDUFV2 NDUFV3 NECAP1 NEDD4 NEDD4L NEDD9 NEK9 NEMF NEU3 NEURL4 NF2 NFAT5 NFKB1 NFKB2 NFS1 NGDN NIFK NIPA2 NIPBL NIT1 NKAP NKAPD1 NKIRAS2 NMD3 NME7 NOB1 NOC2L NOL6 NOMO1 NOP10 NPLOC4 NR3C2 NR4A1 NR4A2 NRARP NRBF2 NRF1 NSA2 NSDHL NSMCE3 NSUN6 NT5C3A NUDC NUDT16 NUDT16L1 NUDT5 NUDT9 NUFIP1 NUFIP2 NUMB NUP155 NUP160 NUP188 NUP205 NUP214 NUP35 NUP58 NUP85 NUSAP1 NVL NXF1 OAT OBI1 ODC1 OGFOD1 OGT OLA1 OPA1 ORAI2 ORC2 ORC3 ORC4 OS9 OSBP OSBPL2 OSBPL8 OSBPL9 OSTC OTUD6B OXA1L OXNAD1 OXR1 PAIP2 PAK1IP1 PALB2 PAN3 PAPOLG PAPSS1 PARK7 PARL PARP14 PARS2 PASK PCCA PCGF3 PCNP PCSK5 PCSK7 PDAP1 PDCD2 PDCD6 PDE12 PDHX PDIA6 PDRG1 PDS5B PDXDC1 PEAK1 PEF1 PES1 PEX12 PEX14 PEX19 PEX2 PEX26 PFDN5 PGAM5 PGGT1B PHACTR4 PHB1 PHC3 PHF12 PHF13 PHF20L1 PHF5A PHF6 PHLDA2 PHRF1 PI4KB PIAS1 PIAS4 PIBF1 PICALM PIGM PIGY PIK3C2A PIK3C3 PIK3R3 PIKFYVE PIM2 PIN1 PINX1 PIP5K1A PIP5K1C PITPNA PITPNB PKN2 PLA2G6 PLAGL1 PLAGL2 PLEKHA3 PLEKHG2 PLEKHM1 PLEKHM2 PLEKHO2 PLK4 PLPP6 PLSCR1 PMAIP1 PMM1 PMM2 PMPCB PNISR PNKD PNN PNO1 PNP PNPT1 POLDIP2 POLH POLL POLR1A POLR1C POLR1D POLR1E POLR1F POLR1H POLR2D POLR2G POLR2J POLR2J3 POLR3E POM121C POMP POMZP3 POR PPARD PPCS PPIL4 PPM1B PPM1G PPM1L PPME1 PPP1R12B PPP1R13B PPP1R15A PPP1R15B PPP1R2 PPP2CA PPP2CB PPP2R1A PPP2R5E PPP3R1 PPP4R3A PPP4R3B PPP6C PPP6R2 PPP6R3 PREB PRELID1 PRIMPOL PRKAB1 PRKAR1A PRKCI PRKDC PRKN PRP4K PRPF3 PRPF38A PRPF39 PRPF4 PRPF8 PRR14L PRRC2A PRRC2C PSAP PSEN1 PSENEN PSKH1 PSMA2 PSMA3 PSMA5 PSMA6 PSMB1 PSMB4 PSMB6 PSMB7 PSMC1 PSMC3 PSMC6 PSMD1 PSMD10 PSMD11 PSMD12 PSMD14 PSMD2 PSMD3 PSMD4 PSMD5 PSMD6 PSMD7 PSMD8 PSMD9 PSME2 PSMF1 PSMG2 PTCD2 PTCD3 PTGES3 PTK2 PTK2B PTP4A2 PTPMT1 PTPN1 PTPN6 PTRH2 PUM1 PUM2 PURB PUS3 PWP2 QRICH1 QSOX2 QTRT1 R3HDM4 RAB12 RAB14 RAB18 RAB1A RAB21 RAB22A RAB28 RAB3GAP1 RAB5A RAB5C RAB5IF RAB7A RAB8A RABGEF1 RAC1 RAD1 RAD17 RAD23B RAD51AP2 RAD54L2 RAE1 RAF1 RALA RALGAPB RALY RANBP10 RANBP2 RANBP3 RAP1B RAP1GDS1 RASA2 RASD1 RASEF RB1CC1 RBBP5 RBBP6 RBFOX2 RBIS RBL2 RBM10 RBM15 RBM15B RBM18 RBM22 RBM26 RBM27 RBM33 RBM39 RBM4 RBM41 RBM42 RBM45 RBM48 RBM5 RBM6 RBMX2 RC3H2 RECQL5 RELB RELCH RELT RER1 REST REXO1 REXO2 RFT1 RGL2 RGS16 RHBDD3 RHOB RHOV RIGI RIMOC1 RIOK2 RIOK3 RLF RLIM RMND1 RMP64 RNASEH1 RNASEK RND1 RNF10 RNF111 RNF114 RNF121 RNF122 RNF138 RNF139 RNF181 RNF19B RNF216 RNF4 RNF40 RNF7 ROBO1 ROCK1 RP9 RPAIN RPF2 RPL35A RPN1 RPP30 RPRD1B RPS15A RPS19BP1 RPS29 RPS6KA3 RPS6KB1 RPS6KB2 RRAGC RRM1 RRP12 RRP8 RSBN1 RSF1 RSL1D1 RSPRY1 RSRC2 RTCB RTF1 RTF2 RTN4IP1 RTRAF RUBCN RUNDC1 RUVBL1 RWDD1 RWDD4 S100PBP SACK1D SACK1G SACM1L SAFB SAFB2 SAMD4B SAMTOR SAP18 SAR1B SARAF SART3 SBDS SBF1 SBNO2 SCAF1 SCAF4 SCAND3 SCFD2 SCLY SCNM1 SCP2 SCRN3 SCYL2 SDAD1 SDC4 SDCBP SDE2 SDF2 SDF4 SDHAF2 SDHB SEC13 SEC14L1 SEC16A SEC22B SEC23B SEC23IP SEC24A SEC24B SEC31A SEC61B SECISBP2L SEL1L SELENOF SELENOH SELENOI SELENOK SELENOS SELENOT SEM1 SEMA7A SENP2 SENP5 SERINC3 SERP1 SERPINE1 SERTAD1 SERTAD3 SESN2 SETD2 SETD3 SETD9 SETDB1 SETX SF3A3 SF3B1 SF3B3 SFPQ SFSWAP SGO1 SGO2 SGTA SH3GL1 SHISA2 SHPRH SIAH1 SIDT2 SIN3B SIRAL1 SIVA1 SKA3 SKI SKIC8 SKP1 SKP2 SLAIN2 SLC12A6 SLC16A1 SLC25A13 SLC25A16 SLC25A17 SLC25A20 SLC25A25 SLC25A32 SLC25A33 SLC25A38 SLC25A44 SLC25A46 SLC30A1 SLC30A5 SLC30A7 SLC30A9 SLC33A1 SLC35A2 SLC35A5 SLC35B1 SLC35F5 SLC37A3 SLC38A12 SLC39A14 SLC39A9 SLC5A3 SLC6A6 SLC6A8 SLC71A1 SLC7A5 SLC9A1 SLIRP SLIT2 SLMAP SLX4 SMAP2 SMARCA5 SMARCC2 SMARCE1 SMCR8 SMG8 SMIM26 SMN1 SMNDC1 SMTN SMUG1 SNAI1 SNAP23 SNIP1 SNRNP40 SNRPA1 SNRPB2 SNRPD1 SNRPD2 SNRPE SNRPG SNU13 SNW1 SNX1 SNX13 SNX17 SNX19 SNX2 SOCS5 SOD2 SORBS1 SOX9 SP110 SP140L SPATA1 SPATA2 SPATA33 SPATA7 SPOP SPOPL SPPL2B SPRED2 SPRING1 SPRYD4 SPSB1 SPTAN1 SPTLC1 SQSTM1 SRA1 SRD5A1 SREBF2 SREK1 SREK1IP1 SRF SRFBP1 SRP19 SRP68 SRP72 SRP9 SRPRA SRRM1 SRSF10 SRSF11 SRSF5 SRSF7 SS18L1 SSBP1 SSR1 SSR3 SSU72 ST14 STAG2 STAM STAT1 STAT3 STAU1 STEEP1 STIP1 STK17B STK36 STK40 STPG4 STRAP STRIP1 STRN4 STX12 STX16 STX17 STX4 STX5 STYX STYXL1 SUCLG1 SUMO1 SUPT20H SUPT7L SURF1 SURF4 SUZ12 SVEP1 SYCE2 SYMPK SYNJ2BP SYNRG TADA2B TAF1 TAF11 TAF12 TAF13 TAF1C TAF6 TAF7 TALDO1 TAMM41 TAOK2 TAPBP TAPBPL TARS1 TASOR TASOR2 TASP1 TAX1BP1 TAX1BP3 TBC1D20 TBC1D22B TBC1D23 TBCA TBCC TBCCD1 TBCK TBK1 TBP TBPL1 TBX3 TCERG1 TCF12 TCTA TCTN3 TEAD1 TECPR1 TEFM TENT2 TENT5B TENT5C TEPSIN TERF1 TERF2 TERF2IP TF TFRC THAP2 THAP5 THAP6 THOC2 THOC7 THRAP3 TIA1 TICAM1 TIGAR TIGD3 TIMM10 TIMM10B TIMM22 TIMM23 TIMM23B TIMM44 TIMM8B TJAP1 TLE3 TLE4 TLL2 TM2D1 TM9SF1 TM9SF3 TM9SF4 TMED2 TMED3 TMED4 TMED7-TICAM2 TMED9 TMEM101 TMEM11 TMEM115 TMEM126A TMEM126B TMEM127 TMEM131 TMEM175 TMEM184C TMEM208 TMEM222 TMEM223 TMEM234 TMEM259 TMEM260 TMEM33 TMEM41B TMEM43 TMEM50A TMEM50B TMEM60 TMEM69 TMF1 TMX2 TMX3 TNFAIP1 TNFAIP3 TNFRSF10B TNFRSF10D TNFSF9 TNKS TNKS2 TNPO3 TOB1 TOGARAM1 TOMM34 TOMM40L TOMM5 TOP3A TOR1A TOR1AIP1 TOR1AIP2 TOR3A TOX4 TP53RK TPI1 TPR TPRA1 TRAF3 TRAFD1 TRAPPC2B TRAPPC3 TRAPPC5 TRAPPC8 TRIB1 TRIM21 TRIM38 TRIM4 TRIP12 TRIR TRMT10C TRMT13 TRMT1L TRMT6 TRNT1 TRPC4AP TSC1 TSC22D3 TSG101 TSLIG2 TSLIG3A TSLIG3C TSN TSR2 TSSC4 TTC17 TTC23 TTC33 TTC9C TTLL11 TTLL3 TTLL4 TUBG1 TUBGCP4 TUFM TUG1 TUSC2 TUT1 TUT7 TWF1 TXLNG TXNDC16 TXNDC9 TXNL1 TXNL4B TYW1 TYW2 U2AF2 U2SURP UBA2 UBA3 UBA5 UBAC2 UBAP1 UBAP2L UBB UBE2C UBE2D1 UBE2D3 UBE2E1 UBE2H UBE2I UBE2J2 UBE2L3 UBE2S UBE2V1 UBE2W UBE3A UBE3B UBE3C UBE4A UBE4B UBFD1 UBL5 UBL7 UBN2 UBOX5 UBQLN2 UBR2 UBR4 UBXN2B UBXN4 UBXN7 UCHL3 UEVLD UFM1 UFSP2 UGGT1 UIMC1 UNC119B UNC50 UNC5B UPF1 UPF2 UQCC1 UQCR10 UQCRB UQCRC2 UQCRFS1 URI1 URM1 USF1 USF3 USP10 USP11 USP15 USP22 USP3 USP33 USP34 USP39 USP4 USP40 USP47 USP54 USP7 USP8 USPL1 UTP6 UXT VAC14 VAMP1 VAMP2 VAMP7 VAMP8 VARS1 VASN VASP VBP1 VCF1 VCL VCP VCPIP1 VCPKMT VGLL4 VIPAS39 VMA12 VMP1 VPS11 VPS13B VPS13C VPS26A VPS37B VPS39 VPS54 VPS8 VRK3 VTA1 WAPL WARS1 WBP2 WDCP WDR12 WDR25 WDR26 WDR3 WDR33 WDR36 WDR47 WDR5 WDR53 WDR55 WDR7 WDR83OS WHAMM WTAP WWC1 XAB2 XPA XPC XPNPEP1 XPNPEP3 XPO6 XPO7 XRCC4 XRCC6 XRN2 XRRA1 YAE1 YAP1 YIPF5 YIPF6 YLPM1 YME1L1 YOD1 YTHDC1 YTHDC2 YTHDF1 YTHDF2 YWHAE YY1AP1 ZBED6 ZBED8L ZBTB26 ZBTB40 ZBTB43 ZBTB48 ZBTB6 ZC3H11A ZC3H15 ZC3H3 ZC3H7B ZCCHC10 ZCCHC3 ZCCHC4 ZCCHC7 ZCCHC8 ZCCHC9 ZCRB1 ZDHHC6 ZFAND2A ZFAND3 ZFAND5 ZFAND6 ZFC3H1 ZFR ZFYVE1 ZFYVE26 ZFYVE27 ZFYVE9 ZHX1 ZKSCAN4 ZKSCAN5 ZKSCAN8 ZMPSTE24 ZMYM4 ZMYM5 ZMYM6 ZNF12 ZNF124 ZNF134 ZNF136 ZNF14 ZNF141 ZNF148 ZNF17 ZNF189 ZNF195 ZNF20 ZNF207 ZNF211 ZNF225 ZNF227 ZNF234 ZNF235 ZNF24 ZNF26 ZNF267 ZNF275 ZNF281 ZNF292 ZNF296 ZNF3 ZNF304 ZNF317 ZNF324 ZNF329 ZNF35 ZNF350 ZNF394 ZNF398 ZNF408 ZNF410 ZNF416 ZNF417 ZNF419 ZNF451 ZNF468 ZNF473 ZNF493 ZNF512 ZNF529 ZNF547 ZNF548 ZNF550 ZNF565 ZNF567 ZNF585B ZNF586 ZNF587 ZNF593 ZNF597 ZNF613 ZNF622 ZNF638 ZNF654 ZNF655 ZNF669 ZNF670 ZNF684 ZNF700 ZNF747 ZNF761 ZNF764 ZNF765-ZNF761 ZNF773 ZNF778 ZNF789 ZNF79 ZNF791 ZNF808 ZNF83 ZNF841 ZNF875 ZNF91 ZNF92 ZNG1E ZNG1F ZNHIT2 ZNHIT3 ZRANB2 ZRSR2 ZSCAN32 ZSWIM8 ZUP1 ZW10

Column: rsob200050supp5.xlsx-Primers-Name
Caption: Table S4
Genes (15): ANKRD2 AXIN1 BCAS3 CCNL2 CDK3 CRY2 CYP4B1 EPAS1 GAPDH HEXIM1 ID2 MFGE8 PFKFB4 PLK1 SOX9

Column: rsob200050supp2.xlsx-Unique-gene_name_a
Caption: Table S1
Genes (164): ABHD5 ABLIM2 ABTB3 ADAMTS4 ADCY9 ADGRF4 ADORA2B ADRB2 AMOTL2 APBB2 ARID5B AURKA B4GALT4 BAMBI BUB1B C10orf95 C1orf116 CA2 CBX8 CCDC77 CCN1 CCNB1 CCND2 CCND3 CCNG2 CDC25B CDC42BPG CDC42EP4 CENPO CGN CLDN1 CLDN4 CPAP CRCT1 CRYBG2 CTXN1 CXXC5 DAB2 DDB2 DENND2B DGCR6L DKK1 DLX1 EGLN3 F2R FAM110C FAM111B FAM167A FAT2 FBXO2 FERMT2 FGFBP1 FOXQ1 GFPT2 GINS2 GM2A GRAMD2B GRHL3 H1-10 HAUS4 HAUS8 HLX HMGB2 HMOX1 HOMER1 HOXA4 ID3 IFI16 IGFBP3 IGFL1 IGSF9 IL1R1 IL33 IL33R IL6 ING2 IQGAP3 ITGA5 KANK4 KCNQ2 KDM7A KITLG KLC4 KRT13 KRT75 L1CAM LAPTM5 LYPD3 MAOA MARCHF9 METRNL MLEC MMP3 MSRB1 NEDD4L NIBAN1 NKX2-5 NR4A1 NTF4 NUP107 OCEL1 OVOL1 PAFAH1B3 PAK6 PARD6G PDGFC PDZK1IP1 PFKFB3 PGBD5 PI3 PIK3C2B PLCB4 PLCH2 PLK1 PLXNA2 PRR15L RAET1E RAET1G RGMA RIPK4 RNF122 RNPEP RUNX2 SACK1A SAMSN1 SCPEP1 SDHA SEMA6B SERPINA5 SERPINF1 SLC26A9 SLC41A3 SLC6A9 SLITRK5 SNX10 SOX9 SPRED3 SPRR2A SPRR2D SRPX STAC2 STEAP3 TBC1D10A TCP11L1 TCTN1 TGFA THBS1 TMEM250 TNFAIP8 TNFRSF6B TNFSF14 TP53I11 TRADD TRAIP TTK UAP1 UGCG VEGFC WDR53 WWC1 YPEL3 ZNF28 ZNF567 ZNF750
